Paper: PMC3493987
Gene lists read by software from the paper's tables and supplementary files (Rummagene). Names were converted to human gene symbols, whatever the organism studied; row order is not kept.

Column: fimmu-03-00340.nxml--Marker
Caption: and circulating memory T cells stem from experiments employing parabiotic mice (Klonowski et al., **2**)  Phenotypic differences between CD8+ memory T cell subsetsCD62LCCR7CD44CD69CD103E-cadherinVLA-1ESLa, PSLaCD122CD127Bcl-2Granzyme B
Genes (9): CCR7, BCL2, ITGAE, CD69, SELL, CD44, IL2RB, IL7R, ITGA1
